Gene lists read by software from the paper's tables and supplementary files (Rummagene). Names were converted to human gene symbols, whatever the organism studied; row order is not kept.

Genes (2000): A1CF, AAMP, AARS1, AARSD1, AASDHPPT, ABAT, ABCB6, ABCE1, ABCF1, ABCF2, ABCF3, ABHD10, ABHD14B, ACAA1, ACAA2, ACACA, ACADM, ACADS, ACADSB, ACADVL, ACAT1, ACAT2, ACBD3, ACIN1, ACLY, ACO1, ACO2, ACOT1, ACOT7, ACOT9, ACOX1, ACP1, ACSL1, ACSL3, ACSL4, ACSL5, ACTB, ACTL6A, ACTN1, ACTN4, ACTR1A, ACTR1B, ACTR2, ACTR3, ADAM10, ADAR, ADD1, ADD3, ADGRG6, ADH5, ADI1, ADK, ADPRS, ADRM1, ADSL, ADSS2, AFDN, AFG3L2, AFP, AGK, AGL, AGMAT, AGPS, AGR2, AGT, AGTRAP, AHCY, AHCYL1, AHNAK, AHSA1, AIFM1, AIMP1, AIMP2, AIP, AK1, AK2, AK3, AK4, AK6, AKAP8, AKR1A1, AKR1C2, ALB, ALDH16A1, ALDH18A1, ALDH1A1, ALDH1B1, ALDH2, ALDH3A2, ALDH4A1, ALDH7A1, ALDH9A1, ALDOA, ALDOC, ALG9, ALYREF, ANP32A, ANP32B, ANP32E, ANXA1, ANXA11, ANXA2, ANXA3, ANXA4, ANXA5, ANXA6, ANXA7, AP1B1, AP1G1, AP1M1, AP2A1, AP2B1, AP2M1, AP3B1, AP3D1, AP3S1, APEH, APEX1, API5, APIP, APMAP, APOB, APOE, APRT, ARCN1, ARF1, ARF4, ARF5, ARFGAP1, ARFGAP2, ARFGEF2, ARG2, ARHGAP1, ARHGDIA, ARHGEF2, ARIH1, ARL1, ARL6IP5, ARPC1B, ARPC2, ARPC4, ASF1A, ASGR1, ASH2L, ASL, ASNS, ASPH, ASRGL1, ASS1, ATAD3A, ATE1, ATG4B, ATIC, ATP12A, ATP1A1, ATP1B1, ATP1B3, ATP2A2, ATP2B1, ATP5F1A, ATP5F1B, ATP5F1C, ATP5F1D, ATP5MF, ATP5MG, ATP5PB, ATP5PD, ATP5PF, ATP5PO, ATP6V1A, ATP6V1B2, ATP6V1E1, ATP6V1G1, ATP6V1H, ATRIP, ATXN10, ATXN2L, AURKB, B2M, BABAM2, BAG2, BAG3, BAG6, BAIAP2L1, BANF1, BAX, BCAM, BCAP31, BCAS2, BCAT1, BCAT2, BCCIP, BCLAF1, BID, BIN1, BLMH, BLVRA, BLVRB, BOLA2, BOLA3, BOP1, BPNT1, BRIX1, BSG, BTF3, BUB3, BUD31, BYSL, BZW1, C1QBP, C4B, CACYBP, CAD, CALD1, CALM1, CALR, CALU, CAMK2A, CAND1, CANX, CAP1, CAP2, CAPN1, CAPN12, CAPNS1, CAPRIN1, CAPZA1, CAPZA2, CAPZB, CARM1, CASK, CASP3, CASP8, CAST, CAT, CBR1, CBX3, CBX5, CCAR1, CCAR2, CCDC102A, CCDC134, CCDC25, CCDC30, CCDC47, CCDC86, CCT2, CCT3, CCT4, CCT5, CCT6A, CCT7, CCT8, CD2AP, CD2BP2, CD59, CDC123, CDC26, CDC37, CDC42EP1, CDC5L, CDH2, CDK1, CDK11A, CDK5, CDK5RAP3, CDV3, CEBPZ, CENPM, CENPV, CEP43, CES1, CFL1, CFL2, CGN, CHCHD10, CHCHD2, CHCHD3, CHD1, CHD4, CHERP, CHMP1A, CHMP4A, CHMP4B, CHORDC1, CHP1, CHTOP, CIAO1, CIAO2B, CIAPIN1, CIRBP, CISD1, CISD2, CKAP4, CKAP5, CKB, CLASP1, CLGN, CLIC1, CLIC4, CLINT1, CLPB, CLPP, CLPX, CLTA, CLTB, CLTC, CLU, CLUH, CMPK1, CNBP, CNDP2, CNIH4, CNN2, CNN3, CNOT1, CNOT12, CNOT3, CNPY2, CNPY3, COA4, COA7, COASY, COG2, COIL, COLGALT1, COMT, COPA, COPB1, COPB2, COPE, COPG1, COPG2, COPS2, COPS3, COPS4, COPS5, COPS6, COPS8, COPZ1, CORO1B, CORO1C, CORO7, COX17, COX4I1, COX5A, COX5B, COX6B1, COX6C, COX7A2, COX7C, CPD, CPNE1, CPNE3, CPOX, CPSF1, CPSF3, CPSF6, CPSF7, CPT1A, CPT2, CPVL, CRAT, CRKL, CRYZ, CS, CSDE1, CSE1L, CSK, CSNK2A2, CSNK2A3, CSNK2B, CSRP1, CST3, CSTB, CSTF1, CSTF2, CSTF3, CTBP1, CTH, CTNNA1, CTNND1, CTPS1, CTPS2, CTSA, CTSB, CTSC, CTSD, CTTN, CUL4A, CUTA, CUTC, CXADR, CYB5A, CYB5B, CYB5R3, CYCS, CYFIP1, CYRIB, CZIB, DAD1, DAP, DARS1, DAZAP1, DBI, DBN1, DBNL, DCPH1, DCPS, DCTD, DCTN1, DCTN2, DCTPP1, DCUN1D1, DCXR, DDAH1, DDAH2, DDB1, DDOST, DDT, DDX1, DDX17, DDX18, DDX19A, DDX21, DDX23, DDX27, DDX39A, DDX39B, DDX3X, DDX42, DDX46, DDX47, DDX49, DDX5, DDX56, DDX6, DECR1, DEK, DENR, DERA, DES, DFFA, DHCR24, DHCR7, DHFR, DHRS7, DHX15, DHX9, DIAPH1, DIS3, DKC1, DLAT, DLD, DNAJA1, DNAJA2, DNAJA3, DNAJB1, DNAJB11, DNAJC11, DNAJC7, DNAJC8, DNAJC9, DNM1L, DNM2, DNPH1, DOHH, DPF2, DPP3, DPP4, DPP9, DPYSL2, DPYSL5, DR1, DRG1, DRG2, DSG2, DSP, DSTN, DTYMK, DUSP3, DUT, DYNC1H1, DYNC1I2, DYNC1LI1, DYNC1LI2, DYNLL1, DYNLL2, DYNLRB1, EBNA1BP2, EBP, ECH1, ECHDC1, ECHS1, ECI1, ECI2, ECPAS, EDC4, EDF1, EEA1, EEF1B2, EEF1D, EEF1E1, EEF1G, EEF2, EFHD1, EFTUD2, EHD1, EHD4, EIF1, EIF1AD, EIF1AX, EIF2A, EIF2AK2, EIF2B3, EIF2B4, EIF2B5, EIF2S1, EIF2S2, EIF2S3, EIF3A, EIF3B, EIF3C, EIF3D, EIF3E, EIF3F, EIF3G, EIF3H, EIF3I, EIF3J, EIF3K, EIF3L, EIF3M, EIF4A1, EIF4A2, EIF4A3, EIF4B, EIF4E, EIF4G1, EIF4G2, EIF4H, EIF5, EIF5A, EIF5B, EIF6, ELAC2, ELAVL1, ELOB, ELOC, ELOVL5, ELP1, ELP3, EMC1, EMC2, EMC8, EMD, EMG1, EML4, ENAH, ENO1, ENSA, EPB41, EPB41L2, EPCAM, EPPK1, EPRS1, EPS15L1, ERAP1, ERCC6L2, ERGIC1, ERH, ERLEC1, ERLIN1, ERLIN2, ERO1A, ERP29, ERP44, ESD, ESYT1, ETF1, ETFA, ETFB, ETNK1, EWSR1, EXOSC1, EXOSC2, EXOSC3, EXOSC7, EXOSC8, EZR, F11R, FABP1, FABP5, FADD, FADS2, FAF2, FAHD1, FAHD2A, FAM3C, FAM50A, FANCI, FARSA, FARSB, FASN, FASTKD4, FBL, FBXO7, FDFT1, FDPS, FEN1, FGA, FGB, FGG, FGL1, FH, FKBP10, FKBP11, FKBP1A, FKBP2, FKBP3, FKBP4, FKBP5, FLNA, FLNB, FLOT1, FLOT2, FN1, FSCN1, FTSJ3, FUBP1, FUBP3, FUS, FXR1, G3BP1, G3BP2, G6PD, GAA, GALE, GALM, GALNT2, GALNT7, GAMT, GANAB, GAPDH, GAPVD1, GAR1, GART, GBA1, GBE1, GBF1, GCA, GCLC, GCN1, GCSH, GDI1, GDI2, GEMIN4, GET3, GET4, GFM1, GFPT1, GGCT, GGH, GK, GLB1, GLCE, GLG1, GLO1, GLOD4, GLRX, GLRX3, GLRX5, GLS, GLUD1, GLYR1, GMDS, GMFB, GMPPB, GMPS, GNA13, GNAI2, GNAI3, GNAS, GNB1, GNB2, GNG12, GNG5, GNL3, GNPDA1, GNS, GOLIM4, GOLM1, GOLPH3, GORASP2, GOSR1, GOT1, GOT2, GPI, GPS1, GPT2, GRB2, GRHPR, GRIPAP1, GRPEL1, GRSF1, GRWD1, GSN, GSPT1, GSR, GSS, GSTA2, GSTK1, GSTO1, GTF2B, GTF2F1, GTF2I, GTF3C4, GTPBP1, GTPBP4, GYG1, GYS1, H1-0, H1-10, H1-2, H1-4, H1-5, H2AC14, H2AX, H2AZ2, H2BC14, H3C15, H4C1, H6PD, HACD3, HACL2, HADHA, HADHB, HARS1, HAT1, HAX1, HBS1L, HCFC1, HDAC1, HDAC2, HDGF, HDLBP, HEATR1, HEATR3, HEBP1, HEBP2, HELLS, HEXA, HEXB, HEXIM1, HGD, HGS, HIBCH, HIGD1A, HINT1, HINT2, HK2, HLA-A, HLA-B, HLA-C, HM13, HMGA1, HMGB1, HMGB2, HMGCS1, HMGN1, HMOX1, HNMT, HNRNPA0, HNRNPA1, HNRNPA2B1, HNRNPA3, HNRNPAB, HNRNPC, HNRNPD, HNRNPDL, HNRNPF, HNRNPH1, HNRNPH2, HNRNPH3, HNRNPK, HNRNPL, HNRNPLL, HNRNPM, HNRNPR, HNRNPU, HNRNPUL1, HNRNPUL2, HP1BP3, HPCAL1, HPRT1, HRAS, HS2ST1, HSD17B10, HSD17B11, HSD17B12, HSD17B2, HSD17B4, HSDL2, HSP90AA1, HSP90AB1, HSP90B1, HSPA1B, HSPA4, HSPA5, HSPA6, HSPA8, HSPA9, HSPB1, HSPD1, HSPE1, HSPH1, HUWE1, HYOU1, IARS1, IARS2, ICAM1, IDE, IDH1, IDH2, IDH3A, IDH3B, IER3IP1, IGF2BP1, IGF2BP2, IGF2BP3, IGF2R, IL18, IL19, ILF2, ILF3, ILK, IMMT, IMPDH2, IPO4, IPO5, IPO7, IPO9, IQGAP1, IQGAP2, ISG15, ISOC1, ITGA6, ITGB1, ITPA, IVD, IWS1, JPT1, JUP, KARS1, KDM1A, KGD4, KHDRBS1, KHSRP, KIF11, KIF13B, KIF5B, KLC1, KLC2, KLC4, KPNA2, KPNA3, KPNA4, KPNA6, KPNB1, KRR1, KRT1, KRT18, KRT8, KRT9, KTN1, LACTB2, LAMB1, LAMP1, LAP3, LARP1, LARP7, LARS1, LAS1L, LASP1, LBR, LCP1, LDHA, LEO1, LETM1, LGALS2, LGALS3BP, LHPP, LIG3, LIMA1, LIMS1, LIN28B, LIN7C, LMAN1, LMAN2, LMNA, LMNB1, LMNB2, LMO7, LONP1, LPP, LRP1, LRPAP1, LRPPRC, LRRC47, LRRC59, LSM1, LSM12, LSM14A, LSM2, LSM3, LSM4, LSM8, LTA4H, LTV1, LUC7L2, LYAR, LYPLAL1, M6PR, MACF1, MACROD1, MACROH2A1, MAGOHB, MAGT1, MAK16, MAN2A1, MANF, MAOA, MAOB, MAP2K1, MAP2K2, MAP2K3, MAP4, MAPK1, MAPK15, MAPK1IP1L, MAPRE1, MARCKS, MARCKSL1, MAT2A, MAT2B, MATR3, MCCC2, MCFD2, MCM2, MCM3, MCM4, MCM5, MCM6, MCM7, MCMBP, MCTS1, MDH1, MDH2, ME1, ME2, MESD, METAP1, METAP2, MGAT1, MGMT, MGST1, MIA3, MID1IP1, MIF, MKI67, MLEC, MMGT1, MMUT, MOB1A, MOGS, MOV10, MPDU1, MPHOSPH10, MPRIP, MPST, MRI1, MRPL12, MRPL21, MRPL23, MRPL3, MRPL38, MRPL39, MRPL4, MRPL45, MRPL46, MRPL49, MRPL50, MRPS14, MRPS22, MRPS23, MRPS25, MRPS27, MRPS31, MRPS6, MRRF, MRTO4, MSH2, MSH6, MSI2, MT1X, MTA2, MTAP, MTCH2, MTDH, MTHFD1, MTHFD1L, MTHFS, MTPN, MTREX, MTRR, MTTP, MTX2, MYADM, MYBBP1A, MYDGF, MYG1, MYH10, MYH14, MYH9, MYL12A, MYL6, MYLK, MYO18A, MYO1B, MYO1C, MYO7A, NAA10, NAA15, NAA25, NAA50, NACA, NAGK, NAGLU, NAMPT, NANS, NAP1L1, NAP1L4, NAPA, NARS1, NASP, NAT10, NAXE, NCAPD2, NCAPG, NCAPH, NCBP1, NCEH1, NCKAP1, NCLN, NCOA5, NDRG1, NDRG2, NDRG3, NDUFA10, NDUFA2, NDUFA5, NDUFA8, NDUFA9, NDUFAB1, NDUFB1, NDUFB10, NDUFB4, NDUFB8, NDUFS1, NDUFS2, NDUFS3, NDUFS6, NDUFS8, NDUFV1, NEDD8, NELFB, NELFE, NES, NFU1, NHERF1, NHLRC2, NIBAN2, NIF3L1, NIFK, NIPSNAP1, NIT1, NIT2, NLE1, NLN, NMD3, NME1, NME2, NMI, NMT1, NNMT, NOC3L, NOL10, NOL6, NOLC1, NOMO1, NONO, NOP14, NOP16, NOP2, NOP56, NOP58, NOSIP, NPC2, NPEPPS, NPLOC4, NPM1, NPTN, NQO1, NRBP1, NRDC, NSA2, NSDHL, NSF, NSFL1C, NSUN2, NT5C, NT5C2, NT5DC1, NTMT1, NUBP1, NUBP2, NUCB1, NUCB2, NUCKS1, NUCLEOLIN, NUDC, NUDCD2, NUDT16L1, NUDT3, NUDT4, NUDT5, NUFIP2, NUP133, NUP155, NUP188, NUP205, NUP214, NUP35, NUP43, NUP50, NUP54, NUP62, NUP85, NUP88, NUP93, NUP98, NUTF2, NXF1, OAS3, OAT, OGDH, OGT, OLA1, OPLAH, ORM1, ORMDL1, OSBP, OSGEP, OTUB1, OXSR1, P4HB, PA2G4, PABPC1, PABPC4, PABPN1, PACSIN2, PACSIN3, PAFAH1B1, PAFAH1B2, PAFAH1B3, PAICS, PAIP1, PAK2, PAPOLA, PARK7, PARP1, PARVA, PAWR, PBK, PC, PCBD1, PCBP1, PCBP2, PCDH15, PCID2, PCK2, PCMT1, PCNA, PCNP, PCYOX1, PCYT2, PDAP1, PDCD11, PDCD5, PDCD6, PDCD6IP, PDCL3, PDHA1, PDHB, PDIA3, PDIA4, PDIA5, PDIA6, PDLIM1, PDLIM5, PDS5A, PDXDC1, PEBP1, PEF1, PEG10, PELP1, PEPD, PES1, PFAS, PFDN1, PFDN2, PFDN4, PFDN6, PFKL, PFKM, PFN1, PFN2, PGAM1, PGAM5, PGD, PGK1, PGK2, PGLS, PGM1, PGM2, PGM3, PGP, PGRMC1, PGRMC2, PHB1, PHB2, PHF5A, PHGDH, PHPT1, PIN1, PIP4K2C, PIP4P1, PIR, PITHD1, PITPNA, PITPNB, PKM, PLAA, PLEC, PLIN2, PLIN3, PLOD1, PLOD3, PLPBP, PLS3, PM20D2, PMM2, PMPCA, PMPCB, PNN, PNP, PNPT1, POFUT1, POLD1, POLDIP2, POLDIP3, POLE3, POLR1C, POLR2A, POLR2B, POLR2G, POLR2H, PON2, POR, PPA1, PPA2, PPAT, PPCS, PPFIA1, PPIA, PPIB, PPID, PPIE, PPIL1, PPIL4, PPM1A, PPM1F, PPM1G, PPP1CA, PPP1CB, PPP1CC, PPP1R12A, PPP1R7, PPP1R8, PPP2CA, PPP2CB, PPP2R1A, PPP2R2A, PPP2R5D, PPP4C, PPP5C, PPP6C, PPP6R3, PRDX1, PRDX2, PRDX3, PRDX4, PRDX5, PRDX6, PREP, PRKAA1, PRKAR1A, PRKAR2A, PRKCI, PRKCSH, PRKDC, PRKRA, PRMT1, PRMT5, PRP4K, PRPF19, PRPF4, PRPF40A, PRPF6, PRPF8, PRPS1, PRPSAP2, PRRC1, PRRC2A, PSAP, PSAT1, PSIP1, PSMA1, PSMA3, PSMA4, PSMA5, PSMA6, PSMA7, PSMB1, PSMB2, PSMB3, PSMB4, PSMB5, PSMB6, PSMB7, PSMB8, PSMC1, PSMC2, PSMC3, PSMC4, PSMC5, PSMC6, PSMD1, PSMD11, PSMD12, PSMD13, PSMD14, PSMD2, PSMD3, PSMD4, PSMD5, PSMD6, PSMD7, PSMD9, PSME1, PSME2, PSME3, PSME3IP1, PSMF1, PSPC1, PSPH, PTBP1, PTCD3, PTGES3, PTGR1, PTMA, PTMS, PTPA, PTPN1, PTPN11, PTPRF, PTRH2, PUF60, PURA, PUS7, PYCR1, PYCR2, PYGB, PYGL, PYM1, QDPR, QKI, QPRT, QSOX2, RAB10, RAB11B, RAB14, RAB18, RAB1A, RAB1B, RAB21, RAB2A, RAB35, RAB3GAP2, RAB5C, RAB6A, RAB6C, RAB7A, RAC1, RACK1, RAD23B, RAD50, RAE1, RALB, RALY, RAN, RANBP1, RANBP2, RANGAP1, RAP1A, RARS1, RBBP4, RBBP5, RBBP7, RBM10, RBM12, RBM12B, RBM14, RBM25, RBM26, RBM3, RBM39, RBM4, RBM42, RBM8A, RBMX, RBP2, RBP4, RBX1, RCC1, RCC2, RCL1, RCN1, RCN2, RDH11, RDX, RECQL, RELA, REPS1, RER1, REXO4, RFC2, RFC3, RFC4, RFC5, RHOA, RHOT2, RMDN3, RNASEH2A, RNF2, RNF20, RNH1, RNMT, RNPEP, RNPS1, ROCK2, ROMO1, RPA1, RPA2, RPA3, RPAP3, RPL10, RPL10A, RPL11, RPL12, RPL13, RPL13A, RPL14, RPL15, RPL17, RPL18, RPL18A, RPL19, RPL21, RPL22, RPL23, RPL23A, RPL24, RPL26, RPL27, RPL27A, RPL28, RPL29, RPL3, RPL30, RPL31, RPL32, RPL34, RPL35, RPL35A, RPL36, RPL36A, RPL37A, RPL38, RPL4, RPL5, RPL6, RPL7, RPL7A, RPL7L1, RPL8, RPL9, RPLP0, RPLP1, RPLP2, RPN1, RPN2, RPRD1B, RPS10, RPS11, RPS12, RPS13, RPS14, RPS15, RPS15A, RPS16, RPS17, RPS18, RPS19, RPS2, RPS20, RPS21, RPS23, RPS24, RPS25, RPS26, RPS27, RPS28, RPS3, RPS3A, RPS4X, RPS5, RPS6, RPS6KA3, RPS7, RPS8, RPS9, RPSA, RRBP1, RRM1, RRM2, RRP1, RRP12, RRP9, RRS1, RSL1D1, RSL24D1, RTCA, RTCB, RTN3, RTN4, RTRAF, RUVBL1, RUVBL2, S100P, SACM1L, SAE1, SAFB, SAMHD1, SAMM50, SAP30BP, SAR1A, SARNP, SART1, SART3, SBDS, SCAMP1, SCAMP3, SCARB2, SCFD1, SCLY, SCP2, SCRN2, SDC1, SDF2, SDF2L1, SDF4, SDHA, SDHB, SEC11A, SEC13, SEC16A, SEC22B, SEC23A, SEC23IP, SEC24A, SEC24C, SEC31A, SEC61A1, SEC61B, SEC63, SEH1L, SEL1L, SEPHS1, SERBP1, SERPINA1, SERPINB1, SERPINB6, SERPINH1, SET, SF1, SF3A1, SF3A2, SF3A3, SF3B1, SF3B2, SF3B3, SF3B4, SF3B5, SF3B6, SFPQ, SFXN1, SGPL1, SGTA, SH3GL1, SHMT1, SHMT2, SHTN1, SKIC3, SKIC8, SKP1, SLC1A5, SLC25A1, SLC25A11, SLC25A13, SLC25A22, SLC25A3, SLC25A4, SLC25A5, SLC25A6, SLC39A14, SLC3A2, SLC4A1AP, SLC7A5, SLIRP, SLTM, SMARCA1, SMARCA2, SMARCA5, SMARCB1, SMARCC1, SMARCC2, SMC1A, SMC2, SMC3, SMC4, SMN1, SMS, SMU1, SMYD5, SNAP23, SNAP29, SNAPIN, SND1, SNRNP200, SNRNP40, SNRNP70, SNRPA, SNRPA1, SNRPB2, SNRPC, SNRPD2, SNRPD3, SNRPE, SNRPF, SNRPN, SNTB1, SNU13, SNX2, SNX3, SNX5, SNX6, SNX9, SOAT1, SOD1, SOD2, SON, SORD, SPAG9, SPATS2L, SPCS2, SPECC1, SPR, SPTAN1, SPTBN1, SQOR, SQSTM1, SRI, SRM, SRP14, SRP54, SRP68, SRP72, SRP9, SRPRA, SRPRB, SRRM1, SRRM2, SRRT, SRSF1, SRSF10, SRSF2, SRSF3, SRSF5, SRSF6, SRSF7, SRSF9, SSB, SSBP1, SSR3, SSR4, SSRP1, SSU72, ST13, STAG2, STARD10, STAT1, STAT3, STAU1, STIP1, STK24, STK26, STMN1, STMN2, STOML2, STRAP, STT3A, STT3B, STX7, SUB1, SUCLA2, SUCLG1, SUCLG2, SUGT1, SULT1A1, SUN2, SUPT16H, SUPT5H, SUPT6H, SURF4, SYAP1, SYNCRIP, SYNJ2BP, TACC2, TACC3, TAF10, TAF15, TAGLN, TAGLN2, TAGLN3, TALDO1, TARDBP, TARS1, TATDN1, TBC1D13, TBC1D15, TBC1D4, TBCA, TBCB, TBCD, TBL1XR1, TBL3, TCAF1, TCEA1, TCERG1, TCOF1, TCP1, TECR, TES, TF, TFB2M, TFG, TFRC, TGM2, THOC6, THOP1, THRAP3, THYN1, TIAL1, TIGAR, TIMCC, TIMM13, TIMM23, TIMM44, TIMM50, TIMM8B, TJP2, TK1, TKFC, TKT, TLN1, TM9SF2, TM9SF3, TM9SF4, TMED10, TMED4, TMED5, TMED7, TMED9, TMEM183A, TMEM205, TMEM263, TMEM43, TMEM87A, TMOD3, TMPO, TMSB10, TMSB4X, TMTC3, TMX1, TNPO1, TNPO3, TOLLIP, TOM1, TOMM22, TOMM34, TOMM40, TOMM70, TOP1, TOP2A, TOR1AIP1, TPD52, TPD52L2, TPI1, TPM3, TPM4, TPP1, TPP2, TPR, TPT1, TRA2A, TRA2B, TRAP1, TRIM28, TRIP10, TRIP13, TRMT10C, TRMT112, TSLIG1, TSLIG3A, TSLIG3B, TSN, TSNAX, TSR1, TST, TTC1, TTC38, TTLL12, TUBA1A, TUBA1B, TUBA4A, TUBAL3, TUBB, TUBB2B, TUBB3, TUBB4B, TUBG1, TUFM, TVP23B, TWF1, TWF2, TXLNA, TXN, TXN2, TXNDC12, TXNDC17, TXNDC5, TXNL1, TXNRD1, TYMS, U2AF1, U2AF2, U2SURP, UBA1, UBA2, UBA3, UBA5, UBA52, UBA6, UBAP2L, UBE2C, UBE2I, UBE2K, UBE2L3, UBE2M, UBE2N, UBE2T, UBE2V2, UBE2Z, UBFD1, UBLCP1, UBQLN1, UBR4, UBTF, UCHL3, UCHL5, UFD1, UFL1, UGDH, UGGT1, UGP2, UPF1, UQCR10, UQCRB, UQCRC1, UQCRC2, UQCRFS1, UQCRH, URM1, USO1, USP10, USP11, USP14, USP39, USP5, USP7, USP9X, UTP14A, UTP6, UTRN, VAMP2, VAMP3, VAMP8, VAPA, VAPB, VARS1, VAT1, VBP1, VCL, VCP, VDAC1, VDAC2, VDAC3, VIL1, VKORC1, VKORC1L1, VPS25, VPS26A, VPS29, VPS35, VTA1, VTN, WARS1, WDR1, WDR11, WDR12, WDR18, WDR3, WDR36, WDR5, WDR74, WDR75, XPNPEP1, XPO1, XPO5, XPO7, XPOT, XRCC5, XRCC6, XRN2, YARS1, YBX1, YBX3, YIPF5, YME1L1, YTHDF2, YTHDF3, YWHAB, YWHAE, YWHAG, YWHAH, YWHAQ, YWHAZ, ZC3H11A, ZC3H15, ZC3HAV1, ZCCHC3, ZFP36L2, ZMPSTE24, ZNF207, ZNF326, ZNRD2, ZPR1, ZRANB2, ZYX
Column: mmc2.xlsx-Supplemental_Table_S2-Unnamed_1

Genes (12): RPL10, RPL11, RPL13A, RPL27, RPL3, RPL4, RPL8, RPLP2, RPS11, RPS13, RPS2, RPS3
Column: mmc6.pdf-1-7_5_1_55_0_RPS9_RPS15A_RPS5

Genes (19): RPL10, RPL13A, RPL17, RPL18A, RPL4, RPL6, RPL8, RPL9, RPLP0, RPLP2, RPS11, RPS20, RPS25, RPS3A, RPS4X, RPS5, RPS7, RPS8, RPS9
Column: mmc6.pdf-1-RPL27RPS24_RPS15A

Paper: PMC12701959
